Source: Rummagene, which extracts columns of genes from supplementary tables. Genes are given as human symbols even where the study used another organism, and not in the table's order.

Genes (65): ARID1A, ASXL1, ATM, B2M, BCL2, BCL6, BIRC3, BRAF, BTK, CALR, CARD11, CBL, CCND3, CD58, CD79A, CD79B, CDKN2A, CDKN2B, CIITA, CREBBP, CSF3R, CXCR4, DNMT3A, EP300, EPOR, EZH2, FLT3, FOXO1, GATA2, GNA13, ID3, IDH1, IDH2, IRF4, JAK2, KIT, KRAS, MEF2B, MPL, MYC, MYD88, NOTCH1, NOTCH2, NPM1, NRAS, PIM1, PLCG2, PRDM1, RHOA, RUNX1, SETBP1, SF3B1, SH2B3, SOCS1, SRSF2, STAT3, STAT5B, STAT6, TCF3, TET2, TNFAIP3, TNFRSF14, TP53, U2AF1, XPO1
Column: IJLH-43-683-s009.docx-0-Supplementary_Table_2_Panel_of_genes_used_in_series_2_1
Caption: 122.2 kb targeting 65 genes known to be involved in hematological neoplasms (see Table **S2**)  Table S2  Click here for additional data file

Genes (66): ADA2, ARID1A, ASL, ATM, ATP2A3, BCL2, BIRC3, BRAF, BTK, CACNA1A, CARD11, CCNE1, CD79A, CD79B, CREBBP, CXCR4, DCC, DDX3X, DTX1, EGR1, EGR2, EIF3H, EPHA3, EZH2, FAT4, FBXW7, IKBKB, IRF4, JAK2, KLF2, KLHL6, KMT2D, MAP3K14, MAPK1, MDM2, MYC, MYD88, MYOM1, NFKBIE, NOTCH1, NOTCH2, PCDH10, PLCG2, POT1, POU6F1, PRDM1, PROS1, PTPN13, RASSF6, RB1, REL, RPS15, SF3B1, SIN3A, SOX5, SPEN, SUMF2, SWAP70, TBL1XR1, TNFAIP3, TP53, TRAF3, XBP1, XPO1, ZAR1, ZMYM3
Column: IJLH-43-683-s003.docx-0-Supplementary_Table_1_Panel_of_genes_used_in_series_1_1
Caption: using a panel of targeted regions known to be involved in lymphoma (see Table **S1**)  Table S1  Click here for additional data file

Paper: PMC8451785
